Source: Rummagene, which extracts columns of genes from supplementary tables. Genes are given as human symbols even where the study used another organism, and not in the table's order.

Genes (5): FTO METTL3 YTHDF1 METTL14 ALKBH5
Column: v1.xml-Table_1-Component

Paper: PMC8627172
